Paper: PMC7690782
Gene lists read by software from the paper's tables and supplementary files (Rummagene). Names were converted to human gene symbols, whatever the organism studied; row order is not kept.

Column: cancers-12-03095.nxml--Enzymes
Caption: As anticipated, we observed that these compounds possess varying class I HDAC isoform selectivity (**Table 2**)  HDAC isoform inhibition activities of 2 and 3a,bHDAC1HDAC2HDAC3/NCOR2HDAC4HDAC5HDAC6HDAC7HDAC8HDAC9HDAC10HDAC11
Genes (10): HDAC6 HDAC10 HDAC5 HDAC7 HDAC11 HDAC8 HDAC9 HDAC4 HDAC2 HDAC1
